Source: Rummagene, which extracts columns of genes from supplementary tables. Genes are given as human symbols even where the study used another organism, and not in the table's order.

Genes (20): YTHDC1, WTAP, ALKBH5, METTL4, ADAR, NAT10, METTL16, IGF2BP1, IGF2BP3, METTL3, RBM15, ADARB1, IGF2BP2, YTHDF3, SND1, FTO, YTHDF2, YTHDC2, METTL14, YTHDF1
Column: v1.xml-TABLE_1-Protein_name

Paper: PMC12400198
